Paper: PMC8693541
Gene lists read by software from the paper's tables and supplementary files (Rummagene). Names were converted to human gene symbols, whatever the organism studied; row order is not kept.

Column: RA-011-D0RA09213D.nxml--Sample
Caption: the linear regression results of ln(G(α)/T2) against 1/T, and corresponding parameters are summarized in **Table 3**  Regression results of the graphite samplesG1G2G3G4G5G6G7
Genes (6): BAG6 C6orf47 CLIC1 GPANK1 MSH5 PRB3
